Paper: PMC8742186
Gene lists read by software from the paper's tables and supplementary files (Rummagene). Names were converted to human gene symbols, whatever the organism studied; row order is not kept.

Column: JCMM-26-75-s001.docx-2-Gene
Caption: and (iv) ‘STA‐21’, BA plus 20 μM STA‐21 (CAS 28882‐53‐3; Santa Cruz Biotechnology Inc.; **Supplementary Material**)  Supinfo S1  Click here for additional data file
Genes (7): IL6, WNT5A, EGFR, BCL2, RELA, REL, STAT3

Column: JCMM-26-75-s001.docx-3-Target_gene_hGapdh_ΔΔCT; JCMM-26-75-s001.docx-4-Target_gene_hGapdh_ΔΔCT
Caption: and (iv) ‘STA‐21’, BA plus 20 μM STA‐21 (CAS 28882‐53‐3; Santa Cruz Biotechnology Inc.; **Supplementary Material**)  Supinfo S1  Click here for additional data file
Genes (6): STAT3, WNT5A, EGFR, REL, IL6, BCL2
